Source: Rummagene, which extracts columns of genes from supplementary tables. Genes are given as human symbols even where the study used another organism, and not in the table's order.

Genes (11): PDE4DIP KLF5 COL4A6 HJV PWWP3B LMO7 NOTCH2 PCDH9 COMMD6 TSC22D3 COL4A5
Column: pgen.1003389.s005.xlsx-Sheet1-Unnamed_10
Caption: locations can be found in Figure 7A and 7B and the remaining analysis in **Dataset S5**  Chromosomal localization analysis.(XLSX)  Click here for additional data file

Genes (482): DUSP3 TSEN15 STRADB TAF15 ZNF682 NFX1 EPB41L5 AKAP13 RPL36A CDC26 ARID2 INSR ANAPC16 MTF2 FUBP1 SLC49A4 UBE2J1 MRPL20 RAB3GAP1 STN1 PLAAT1 SERPINF1 TNPO3 RTN4 MAN2A1 ARHGAP35 ZNF385B POLR2F ORMDL1 USP54 SCN4B NME2 TLK2 HNRNPDL TUT7 GRB10 PDCD5 NPTN PAPPA MRPL57 DPH3 DTNA MED13L KMT2C DST HNRNPUL2 CDKN2C MPLKIP MED21 FBXO9 FBP2 ESRRG RBM39 PDCD2 NSD3 IGSF11 ASB12 CDR2 COL4A5 RBM33 SLF2 POMP TJP2 RAB5IF EMC7 KAT6A TAF1 PPM1K CMC2 YTHDC2 ZNF7 C1orf52 RAB11A SSBP2 DMRT2 MRPS21 ZDHHC2 CXCL12 COL4A6 DMAC1 DYNLT1 ZNF585A FBXO21 MSRB3 RPL10 MORN2 BICRAL TTC3 SET ATP5PB ANAPC5 PNN RPS6KA5 TCERG1 SELENOT ABHD3 GREM1 NAPB CDK19 NR2C2 GLRX GLRX3 KIAA0232 HNRNPK ATP5PD QKI IRS2 SERTAD2 UNC13C SLC11A2 PCNT HOXA7 ZNF280D DNPH1 HOXB2 GLIPR2 HNRNPD NDUFC2 H2AC18 ASAP1 RTCA SRPK2 HMGB2 AOPEP MLF1 CFLAR MASP2 MYOM1 MSX1 SKP1 RBFOX2 ITPRID2 PPIC RNPC3 TMEM9 RAD52 TIMM23 SRRM1 SNW1 EXOC6 SELENOH CHCHD7 RPL17 UBE2D3 HCN1 SRSF4 ZCCHC8 LATS2 ZBTB38 PRNP LDHA PCSK7 SRD5A3 NEXN ALDH6A1 ZNF148 RBM28 MRPL33 PRDM2 HNRNPLL GOLGA8B TNKS SPIN3 ZNF207 TTC19 SLC25A27 MTMR4 CYP27A1 WDR33 ZBTB44 AK1 ANKRD40 SMG1 HNRNPH2 CAPRIN2 KDELR3 PGK1 LUC7L2 NIPBL RAF1 MSI2 EIF3A TAF3 CPEB4 DPH5 HACD1 HNRNPM BOLA3 ACTN2 SLC44A1 POLR2D TXNDC17 COX7A2 TSPAN7 RALGAPA1 IL7 PAICS ATRAID CYLD SERF2 FAM171A1 PSMA7 HMGB1 KHDRBS1 ARPC2 TOMM70 CAMSAP1 MICOS10 FUS LARP4B SLC25A37 SYNPO2 SNX3 ITIH5 C14orf39 ARHGEF12 STARD7 PSMA6 ACOX1 YY1AP1 HECTD1 PEX2 PFKFB2 POLR2J2 MALT1 LGI1 HNRNPH3 ZMYND8 UBE2B JTB RPL11 NSUN6 GRK5 DNM1L UPF3A PABPN1 NASP LMO7 LUC7L ELF2 DICER1 MRPS11 SFPQ TP53RK EFNA5 THEM4 ATP1B4 ANKRD11 DLAT UQCRC2 ZNF106 TNIK HMBS USF3 DESI2 MSH6 ELOC RBM25 COX7C CAMTA1 CELF1 EMP1 NDUFA12 MALSU1 PNPLA4 MCCC1 LRRC39 TIMM8B PXDNL NKTR USP13 GTF2H1 MPPED2 EXOSC7 CDIN1 ZNF398 TRIM45 RPH3AL GAS2 HNRNPA1 COMMD6 LETMD1 RAB31 CTSK RALGAPA2 MASP1 EEF1A1 FAM162A AP1G1 MRPS33 HJV DYRK2 CIRBP CCN1 RPS6 TIMM10B GATAD1 UQCC2 NCOA1 KIZ SERP1 RTTN EBF3 PHKA1 MBNL1 KIDINS220 GRAMD2B BLVRA POLR3C RBBP7 KCMF1 SSR3 ATP5F1E EIF3K BRAP ACSL6 CUL4A PLAG1 RRP1B GPATCH8 KIF9 CACUL1 DDX17 GREB1L LIN52 TOMM20 LAPTM4A PCDH9 ZNF24 DCUN1D5 PLGRKT MAFB THRAP3 AR KCNMA1 RYR3 PNISR RCOR3 GAPVD1 PROX1 PAFAH1B1 PCGF5 DPYSL2 FN1 HIKESHI RAB4A KHDC4 TIMMDC1 PCDHGA4 CELF2 VPS13D OARD1 CDKN2B PUM1 RSBN1 CRIM1 KRT10 KAZALD1 KPNB1 ST3GAL3 SNX1 WSB1 ACAT1 PDE4DIP ZNF232 XPO4 LRP1B ZC3H7A TM2D1 PSMD8 GDE1 PIAS2 FOSL2 SCAF8 ZFR SMPX COMMD1 CRADD H2AZ2 CDK17 MRPS15 EZH1 HINT1 C1orf122 PBX1 KIAA1217 AURKAIP1 TMEM245 UBE2H RPS27A ATP5IF1 NT5C2 RPL13A FGFR1OP2 ENOSF1 RPS7 SOX9 NDUFC1 GHITM ZNF550 RBFOX1 ATP5PF HMGXB4 JPH2 COX17 BMAL1 KALRN BNC2 HDDC2 PPIB ZNF117 PWWP3B RPS20 NUDT6 ADA U2SURP SYNE1 ATM GATAD2B SON DTNBP1 GTF2IRD2 HNRNPA2B1 NDUFV2 USP7 NR2F2 NOTCH2 ARMCX4 PATJ DPF3 GPC4 FNBP4 PDK2 CTH EHBP1L1 MAP3K7CL ACKR3 TRPM7 TSTD2 YKT6 ARAP2 ETNPPL AIMP2 MCTS1 FEZ2 RGS14 IPO8 SRSF1 DYNC1LI2 SAMM50 ISCA1 TSC22D3 CABYR TENT2 OGA SH3BP5 PSMA1 RPL37 PHF21A FRMD3 PCBP2 BCL6 GRSF1 COL6A3 DERL1 DKC1 SEC16B BAZ1A SLC25A12 KLF5 MFF CYB5A YPEL2 MAGI2 PTGR3 PPP6R3 A1BG PARP6 RABEPK DDX42 WDFY3 CYP1B1
Column: pgen.1003389.s003.xlsx-Sheet1-Common_elements_in_DERBY_AGE_and_HERT_AGE
Caption: Genes that co-vary with human age across DRET and HERITAGE.(XLSX)  Click here for additional data file

Genes (5): MYCN KRAS TP53 MYC AHR
Column: pgen.1003389.s001.xlsx-Page_1_EXERCISE-Unnamed_17
Caption: from 44 subjects before and after RET yielded a dataset of ∼700 regulated genes (**Dataset S1**)  Exercise regulated genes from multiple studies.(XLSX)  Click here for additional data file

Genes (20): CCN5 KRAS ITGB1 TGFB1 RBM5 AHR TGFBR2 SMAD7 TP53 MYC ALDH1A2 HLX HTT TWIST1 SNAI1 MYCN NFKBIA SMAD3 ACOX1 SNAI2
Column: pgen.1003389.s001.xlsx-Page_1_EXERCISE-Unnamed_24
Caption: from 44 subjects before and after RET yielded a dataset of ∼700 regulated genes (**Dataset S1**)  Exercise regulated genes from multiple studies.(XLSX)  Click here for additional data file

Genes (466): RPL30 PLEKHF2 RPS11 CPSF2 POMGNT1 NEXN FOXN3 MYH2 HIVEP2 RPL17 TRAF4 RAVER2 RPS21 ALDOA RPS16 ALDH1A2 RPS29 HIPK3 PRICKLE4 RPLP2 ELOC TAF7 NUCKS1 USO1 USP40 SPCS2 FBXO38 COX7A1 RPL19 MYL2 PDLIM3 GAPDH BNIP2 GDI2 PMEPA1 NOL10 NNT ACTN2 TM9SF3 COPB2 KLHL41 NFATC2 WASL MYL1 CDC42SE1 CHD2 ZNF106 SGCG CSRP3 ADGRG3 ANKRD13C BTF3 MBNL1 RPS20 SQOR MYL11 RCL1 PRKAR2A ROMO1 DDX17 PRKAA2 PRPF8 MAPK1IP1L RPS14 RPL10A PSMC1 EFNB2 CNST SELENOK NEK9 MDM4 PRICKLE2 TNNC1 IFT22 CRBN ATP5MC2 OSER1 HINT1 BLVRA ARF1 NLE1 ARPC2 ZNF320 SUMO2 RBFOX2 KCTD9 TALDO1 MORF4L1 TCF4 RTN1 GLG1 RPL35A NAPEPLD TNNT1 CD38 LARP1B RPL9 BRMS1L CD163L1 LMAN1 DOCK1 RPL35 GM2A RPL37 DR1 RPL12 RPL27 LEPR CNOT7 RPL41 PA2G4 HACL1 ITIH5 MAPK1 NSFL1C RIOK3 AMPD1 RASA2 TAX1BP1 CD59 SERINC3 VAPA RPS3A ANKMY2 CADM2 OAZ1 AHCYL1 IGFBP7 EIF1 APOL6 EIF3L MYOZ1 TKFC STIMATE MB RTF2 MED13L ATP11A SMG1 QKI PRPS1 DEPDC1 EIF3H SCYL2 UBE2M MOCOS SMAD2 TNFRSF17 SRP54 SLC7A13 RCBTB1 PCDH9 RPS24 IPO5 TRDN SIRT3 GRIN2C EIF4B PEX14 TRAPPC2L EIF4G3 EXPH5 DHFR PKP3 ZCCHC10 ADAM12 RPL7 YME1L1 TPM1 SYNCRIP FH DAW1 MTG1 KDM4C HMGN2 USP37 RAC1 SREBF1 MYBPC2 UBP1 CRAT RPS18 ANAPC16 SLC5A1 CRLS1 ADPRM APOBEC2 SKP1 YPEL5 CAPN3 PGK1 PRNP RASAL2 RPS17 CDK2AP1 UQCRB G3BP2 RPL37A SLN SGCD SERPINA10 EIF4A2 DIDO1 PSMD4 DMRT2 FUBP1 ADSL DPCD RPL28 TBL1XR1 MSS51 ALDH9A1 PFDN5 HMGB1 MITF TRIM32 HTATIP2 RPL32 MYSM1 PPM1A CMYA5 CACYBP SET TRIM45 RPS4X WWP1 ENO3 EEF1D RPL13 DNAJC16 SRSF5 NKIRAS2 MEF2C RPLP1 TMEM50B HNRNPH3 TAX1BP3 RPS9 CIAO2A RPL24 RAD23B RHOA PDE4DIP TMBIM6 GATAD1 SCAMP1 RNF144B KARS1 CKM CLDND1 PDIA6 IFI27 SGCB PIAS1 BMS1 DHX15 ARAP3 POLR2I FOXJ3 LUC7L3 PRKAR1B FAU FAM174A CLPTM1L RPL21 FAM53C UBA52 TIPARP ACER3 PAFAH1B1 RPL39 H3-3B PRPF40A RER1 LARP4B RPL10 NAA15 RAB11FIP1 MARK3 U2AF1 RPL7A SEC14L3 SIRT5 SMS TNNI2 TIA1 KCTD12 CBFB RSBN1 RAP2A CD47 PSMD11 MORF4L2 RPL22 ST13 CAST ABCC9 PSMA7 SLC18B1 ECHDC1 TENT5C ATP2A2 MMGT1 YBX3 B4GALT6 GYG1 TREX1 RPL29 SCN4B SAP18 RPS10 DENND2D NAV3 EEF1G RPL31 MRPL12 APLNR KCTD3 PIGY MYOT BRCA1 SAR1B RPS23 KAT6A TSPAN12 FCAR TPT1 KAT5 PSMC2 DDX1 RPL15 TSPAN8 DRG1 CAPRIN1 TP63 RPLP0 RPS28 ELOF1 TMEM14C RPL36 SCML1 DDX3X RPS2 TPP2 ZNF567 DST LAPTM4A GSTM3 PSMD10 SH3D19 RPL23 CD300LG NEB GDA XRCC6 MUSK RPS13 MICAL2 MRPS27 RPS15 RNF149 FUOM STAU1 EIF3G WFDC2 PFKM FEM1B SELENOW PLA2G12A MTREX NOLC1 BMERB1 FXR1 RNF14 DCPH1 RARA SRC PIGP LRRC3B ASMT FHL1 KLC1 RPL27A MRPL50 PCMT1 FBXO28 FOXO3 RDH13 NUFIP2 SF3B1 EIF3C RPL18 NTAN1 DIP2C FNDC5 ZNF24 DDX5 SLC9A6 CSDE1 PAEP RPL36AL LYPLA1 TGS1 CIP2A RBFOX1 TMBIM4 RPS15A POMP TMEM59 GRSF1 SH3GLB1 SF3B2 RPS27 RPL14 MYBPC1 PSMB6 CNBP HIBCH ACTA1 USP8 CIAPIN1 CHD7 CD24 HUWE1 NGDN TTN P4HA2 TMOD4 XAF1 RPL13A WWOX RNF13 RPL23A RDX OPTN MTMR4 RTN4 TENT2 RPL38 RPL4 PPP3CB KNDC1 SPARC RPS6 KIF1B ACVR2A ZNF136 GDAP2 XRCC5 FBXO34 RPS19 SORT1 EXOC4 ELOB ATG13 TAOK1 MPHOSPH9 PPFIBP2 GNAQ RPUSD4 REEP2 WSB2 G3BP1 RPL6 RTRAF HNRNPA1
Column: pgen.1003389.s002.xlsx-Sheet1-Unnamed_1; pgen.1003389.s002.xlsx-Sheet1-Unnamed_4
Caption: genes (Dataset S1) and this gene-list related to a few upstream regulators in IPA (**Dataset S2**)  Genes regulated in proportion to lean mass gains in DRET.(XLSX)  Click here for additional data file

Paper: PMC3605101
